Paper: PMC13717982
Gene lists read by software from the paper's tables and supplementary files (Rummagene). Names were converted to human gene symbols, whatever the organism studied; row order is not kept.

Column: 12920_2026_2444_MOESM3_ESM.xlsx-Strong_cor_gene-Unnamed_3
Genes (256): GRN PECAM1 PPT1 APOE CYBB HSBP1 CSF1R CTSL NDUFC2 SMS SOD2 SLIRP APLP2 IFITM3 LAMP2 RAB31 SLC7A7 CD63 LGALS9 CD36 ENG NFIB IGFBP7 SGK1 NPDC1 MARCKSL1 MAFB PSMB5 RAC1 MARCKS TMEM14C IDH2 CLDN5 EGR1 IFI6 CST3 COMT LAP3 CFP ARHGAP29 ESAM RAB13 LGALS3 CEBPD SOX4 RBP1 LGALS1 TNFSF10 MS4A6A CRIP2 TINAGL1 RNASE1 MGST1 BNIP3L ANXA2 HSPG2 CLTA RHOB TM4SF1 IGFBP4 GCA SPARC C1orf54 SPI1 S100A13 AP2S1 HSPB1 ALDH2 MGP SELENOP GLUL ETS2 TCEAL4 COX7A1 CTNNA1 DAB2 HSPA1A PLPP1 LGMN RNF130 LEPROT CTSZ TKT A2M BRI3 NECTIN2 ITM2B HNMT PLSCR1 SCARB2 MT-ND4 CAVIN2 KLF4 CTSH NR2F2 CFD GSTK1 KCTD12 IGSF6 CSTA SERPINA1 TSPAN4 NAMPT TCEAL9 BCAM ATOX1 PRXL2A AQP1 CALD1 CALHM6 NPC2 ALDH1A1 IL13RA1 CD59 RDX FTH1 MNDA CD9 TIMP2 VAMP5 GPX4 BLVRB APP GSTO1 RBP7 IER3 LMO2 ADIRF FKBP1A GNG5 TIMP3 MT-ATP6 GPX1 HES1 BEX3 GSTP1 CPVL NENF HBEGF DDAH2 FCGRT VIM CD68 ID3 WWTR1 EPAS1 MGST3 CREG1 TSPAN7 HYAL2 ARPC1A CD151 CLEC7A CCND1 S100A16 DSTN CD14 CXCL16 MS4A7 LAPTM4A TPM1 GPX3 SMCO4 TAX1BP3 SNX3 CD93 MGST2 EPHX1 LYZ NAGK GSN SERPINH1 PDK4 YWHAE NDRG2 RAB20 OAZ2 HLA-DRB5 RTN4 CYSTM1 CAV2 AIF1 SERPINB6 CAVIN1 HLA-DRA MEF2C TIMP1 YBX3 TCF4 AP1S2 TSC22D1 CDC42EP1 EFNA1 FGL2 INSR NFIC SERPING1 DPYSL2 SLC40A1 EMP2 HLA-DRB1 HLA-DMA LY96 NUPR1 MDK EGFL7 PLAUR MPEG1 ASAH1 TGFBI GAS6 ANXA5 RAB32 TYMP PTMS CAV1 TCIM SPARCL1 IFNGR2 CLU NHERF2 SAT1 IFI27 FXYD6 ITGB1 FOS MRC1 LMNA PRCP TMEM176B MT-ND3 ATF3 S100A11 CTSB CNN3 ID1 PLPP3 HHEX PSAP IFI30 BST2 HEBP1 PEA15 CLEC14A GNG11 ACTN1 PRDX1 DNASE1L3 IL6ST POMP NRP1 THBD CD302 RAMP2 PDLIM1 TFPI
